Paper: PMC9005276
Gene lists read by software from the paper's tables and supplementary files (Rummagene). Names were converted to human gene symbols, whatever the organism studied; row order is not kept.

Column: ECAM2022-9265094.nxml--Gene_name
Caption: against Newcastle disease, 25 overlapping targets were obtained using Venny online analysis (Figure 1, **Table 2**)  Overlapping targets in Venny analysisF2CASP9MMP2CASP3CTNNB1MAPK14F10BAXTGFB1RELATNFSTAT1MMP9MAPK1IL-10IL-6TP53NFKBIAIL-2IFNGBIRC7FOSHIF1ACXCL10IRF1
Genes (25): BAX, BIRC7, CASP3, CASP9, CTNNB1, CXCL10, F10, F2, FOS, HIF1A, IFNG, IL10, IL2, IL6, IRF1, MAPK1, MAPK14, MMP2, MMP9, NFKBIA, RELA, STAT1, TGFB1, TNF, TP53
